Paper: PMC3729459
Gene lists read by software from the paper's tables and supplementary files (Rummagene). Names were converted to human gene symbols, whatever the organism studied; row order is not kept.

Column: pone.0069848.s003.xlsx-Sheet1-Unnamed_1
Caption: that were claimed to be differentially expressed in the three original studies are included (**Tables S1**)  Genes reported as differentially expressed in PE in the study by Winn et al. [9].(XLSX)  Click here for additional data file
Genes (44): ASB2 B4GALT5 BCL6 BTG2 CA10 CRH DDR1 ENG EPS8L1 ERO1A F5 FBN2 FLT1 GBA1 GLRX GSTA3 HTRA1 INHA INHBA KCNK3 KIF2A LEP LGALS8 LHB MAN1C1 MBD2 NANOG NEK11 PAPPA2 PHYHIP RDH13 SASH1 SCARB1 SH3PXD2A SIGLEC6 SLC6A8 SLCO2A1 SLCO4A1 SPAG4 SYDE1 TLCD5 TRIP10 VDR WLS

Column: pone.0069848.s004.xlsx-Sheet1-Unnamed_1
Caption: were claimed to be differentially expressed in the three original studies are included (Tables S1–**S3**)  Genes reported as differentially expressed between between midgestation and term in the study by Winn et al. [11].(XLSX)  Click here for additional data file
Genes (348): ABI3BP ABL1 ACAT2 ACTN1 ADAM12 ADAM9 ADAMTS5 ADAMTS6 ADCY4 ADGRF5 ADH5 ADIRF AFF3 AIG1 ALDH2 ALPP ANGPT2 ANGPTL2 ANKH ANKHD1 APLNR ARAP3 ARHGAP10 ASS1 ATP1B1 ATP5F1E BAMBI BASP1 BCAT1 BCL2 BIN2 BMP2K BMP6 BOLA3 BRWD1 CA1 CALHM5 CALM2 CAPN6 CCM2L CCNB1 CCNG2 CCR1 CD24 CD34 CD93 CDC14B CDC42SE1 CDH11 CDYL CEACAM1 CETP CFAP68 CHPT1 CHST12 CHST2 CISD1 CITED2 CLMN CLMP CMTM6 CMYA5 COASY COBLL1 COL1A2 COL3A1 COL5A1 COL5A2 COL6A1 COL6A3 COX6C CREG1 CRH CSTA CSTB CTNNBIP1 CTSB CTSC CUBN CX3CL1 CXCL14 CYFIP2 CYP19A1 CYSTM1 DAP3 DAPK1 DBI DCN DEFA1 DKK1 DMAC1 DOCK5 DPEP2 DPP4 ECRG4 EFEMP1 EFHD1 EGFR EMILIN3 EMP2 ENO1 ENSA ERG EXPH5 FABP4 FABP5 FADS1 FAM107A FAM156A FBXL5 FCGR2B FCN3 FGD4 FHL1 FKBP11 FKBP7 FLT4 FRAT1 FREM1 GAS1 GATA6 GGH GIGYF2 GJA1 GLB1 GLIPR1 GLRX2 GLUL GNLY GPR157 GPR68 GSDMB GSTO1 GTF2H5 H2AZ1 HAPLN1 HBB HBD HBE1 HECW2 HINT1 HLF HMGN3 HOMER1 HSD17B2 HSPE1 IDH1 IDO1 IGFBP1 IL1R2 IL2RB INHBA JPT1 JPT2 KCNE3 KDELR3 KIAA1217 KIF2A KLF2 KREMEN1 KRT86 LDB1 LDB2 LDHA LDLR LGALS3 LIMA1 LMO2 LPL LUM LY96 MAGEA10 MAGED1 MAN1A1 MAN1C1 MAN2A2 MAP4 MARVELD1 MASP1 MC1R MCM6 MCPH1 MEMO1 MFAP4 MFNG MICOS10 MKNK1 MME MMP19 MOB3B MRC2 MRPL33 MRPL40 MRPL51 MRPS21 MRPS33 MRPS9 MTMR4 MUC15 MYH11 NAP1L1 NBN NDRG2 NDRG4 NEB NID2 NOTCH4 NPL NRN1 NUDT4 OAT OLFML3 P3H1 P4HA1 PACSIN3 PAK3 PAPPA PCK2 PCOLCE PDK4 PDLIM1 PECAM1 PHF19 PHYH PHYHIPL PITX2 PLA2G7 PLAC8 PLAU PLCB4 PLCL2 PLEKHA6 PLOD2 PMS2 PNMT POLR2G POP5 PPIA PPL PPM1H PPP1R14C PPP3CA PRDX2 PRDX4 PRKCA PRKD3 PSMG1 PTPRB PTTG1IP RAB31 RAB3B RAB6B RALGAPA2 RAP2B RASAL2 RASGRF2 RBMS1 RDH13 RGL2 RGN RGS10 RND3 ROBO4 RORA RPL12 RPL13 RPL26 RPL31 RPL35A RPL36AL RPL6 RPL7A RPLP0 RPS10 RPS15A RPS2 RRM2 S100A10 SAT2 SCD SCIN SCNN1B SCRN1 SERPINF1 SERPING1 SESTD1 SFRP1 SHANK3 SHE SHTN1 SKP2 SLC23A2 SLC24A3 SLC2A10 SLC35D1 SLC4A7 SLC7A2 SNAI2 SNRNP25 SNRPE SORT1 SOX4 SPIRE1 SPIRE2 SPON1 SPP1 SPRY4 SPTLC3 SRPRB SRSF5 STC1 STEAP4 STK17A SULT2B1 SVEP1 TALDO1 TCF7L2 THYN1 TMA7 TMEM14A TMEM97 TNFRSF21 TNMD TPGS2 TPM1 TRIB2 TRIM45 TUB TUBB TUBB6 TXK UBASH3B UGDH UNG UQCRB USP6NL USP9X VCAM1 VCAN VWA5A VWF WARS1 WDR1 XPC ZBTB18 ZNF100 ZNF256 ZNF91

Column: pone.0069848.s005.xlsx-Sheet1-Unnamed_1
Caption: Genes reported as differentially expressed in PE in the study by Loset et al. [8].(XLSX)  Click here for additional data file
Genes (411): ABCF2 ABHD4 ABLIM1 ACACB ACBD3 ACMSD ACOX1 ACOX2 ACTG2 ACTR5 ACTR6 ADCY6 ADGRF5 ADGRL1 ADH1A ADIRF AFTPH ALDH3A2 ALDH8A1 ALG8 ALKBH3 AMD1 ANGPTL2 ANKRD29 ANKRD55 APBB3 APOBEC3B APOL3 APTX ARHGEF10 ARHGEF15 ARHGEF19 ARHGEF25 ARL5B ARL8B ASMTL ASPN ATF6 ATMIN ATP2A2 ATP2B3 ATP2C1 ATP6V1A ATP8B2 BAZ1A BMERB1 BNIP2 BORA BTBD7 BZW1 C1GALT1 C1QTNF5 C1S C3orf18 C4orf33 CALCOCO1 CALML4 CAND1 CBFB CBLN1 CBX7 CCBE1 CCDC117 CCDC136 CCDC74A CCDC74B CCDC81 CCDC85A CCL15 CCN5 CDC7 CDH13 CDH17 CEP164 CFH CHM CHN2 CIART CLCN6 CLCNKA CLDN23 CLEC14A COL12A1 COL16A1 COL8A1 COQ10A CORO2A COXFA4L2 CPA1 CPD CSTF2T CXCL13 CXXC4 CYB5B CYB5R3 CYP2E1 CYP2J2 CYRIA DAAM2 DBNDD2 DBP DCAF8 DCHS1 DENND11 DEPP1 DHX35 DIPK1B DLG2 DNAJB11 DNAJB6 DNAJB9 DNAJC3 DNMT3A DOCK6 DPYSL3 DSC2 DTX3 DUSP18 EARS2 EGFL7 EGFR EIF2AK3 ELAC2 FAF2 FANCB FAXDC2 FBXO32 FERMT1 FHL1 FHL5 FIBIN FIGLA FKBP2 FMO2 FNDC1 FNDC3B FOXC1 FOXL2 FOXN4 FOXS1 FXYD1 FZD4 GALNT18 GCNT1 GJA4 GMFB GNAI3 GOLGA1 GPC2 GSN GSTA3 GUCY1A1 GUK1 GXYLT1 HAGH HENMT1 HES1 HIGD1B HMOX1 HOXA2 HOXA4 HOXD10 HOXD3 HOXD9 HPSE HSPB2 IFITM1 IFITM2 IL6ST ILK INMT INTS15 INTS3 ITGA11 ITPKB KCNA4 KCTD15 KIAA0040 KLF15 KLF5 KLF9 KREMEN1 KRT23 KYNU LDLR LMBRD1 LMF1 LMO3 LMOD1 LNX2 LONRF3 LRIG1 LRRC14 LUC7L MAN1A2 MAOA MAP6 MARCHF2 MARVELD2 MBD5 ME3 MET METTL17 MGP MMP23B MMP28 MOCOS MRGPRF MSMO1 MSRB3 MTHFS MUS81 MUSTN1 MXRA5 MYNN MYO10 MYO16 MYOC NAA15 NAALAD2 NADSYN1 NANS NCAPD3 NCS1 NDFIP2 NETO2 NFATC4 NFIX NGF NKRF NLGN1 NMNAT3 NOD1 NOTCH3 NOTCH4 NOX4 NPHP4 NPNT NPPA NPTX2 NSD3 NSMF NTRK3 NUCB2 ODAD4 OLFML2A OLFML2B OSBPL11 OSBPL7 PDE1B PDLIM3 PDZD4 PGBD1 PGM2 PHETA2 PHKB PHYHIPL PIGA PIGN PLA2G2A PLA2G5 PLA2G7 PLCG1 PLEKHA4 PLEKHA5 PLEKHG4 PMEPA1 PMP22 PNMA3 POFUT4 POLR3B POPDC2 PPM1F PPP1R12C PPP1R14A PPP3CB PRELP PRRG1 PRRT2 PRRX1 PTGIS PTPRD PUM3 RAB1A RANBP3 RARRES2 RASL12 RBP5 RDH5 REN RFTN2 RMC1 ROBO3 ROBO4 RPL27 RSPO1 RUNX1T1 SALL2 SCG2 SCN4B SCYL2 SDF2 SEC23B SEC24D SELENBP1 SELENON SEMA5A SEMA5B SEPTIN4 SETDB1 SETMAR SGCD SHANK3 SHC2 SHTN1 SKIL SLC16A10 SLC24A2 SLC26A8 SLC33A1 SLC39A10 SLC39A8 SLC43A1 SLC6A1 SLC7A3 SLCO4C1 SLIT3 SLITRK4 SLN SMIM11 SNCA SNRPD1 SNTB1 SOX12 SP3 SPARC SPARCL1 SPCS2 SPOCD1 SPPL2A SPRING1 SRPRB SRPX ST8SIA4 SULT2B1 SYNCRIP TACC1 TAOK2 TAS2R1 TEAD2 TEF TGFB1I1 THBS2 THNSL1 TM9SF2 TMED5 TMEM119 TMEM129 TMEM130 TMEM135 TMEM140 TMEM200B TMEM204 TMEM26 TMEM47 TMEM52B TMEM97 TMOD1 TMX1 TNC TPR TRAM1 TRAPPC10 TRIM69 TRMU TRPT1 TSNAXIP1 TSPAN2 TSPOAP1 TTK UBASH3B UBE2K UBFD1 UCKL1 USP21 UTP14C VANGL2 VEGFB VEGFC VPS33B WDR19 WDR27 XBP1 XPNPEP2 YBX3 YPEL1 ZBTB16 ZBTB41 ZFYVE27 ZNF133 ZNF154 ZNF219 ZNF525 ZNF532 ZNF563 ZNF614 ZNF662 ZNF770 ZNF800 ZNF816 ZNF823
